Paper: PMC13749661
Source: Rummagene, which extracts columns of genes from supplementary tables. Genes are given as human symbols even where the study used another organism, and not in the table's order.

Column: 12920_2026_2450_MOESM1_ESM.docx-0-Gene
Genes (10): ANKRD11, G6PD, NIPBL, WNT5A, RYR1, KCNT1, NPRL3, SPTBN1, CPLANE1, ABCC6

Column: 12920_2026_2450_MOESM1_ESM.docx-2-Gene
Genes (12): PIK3R1, SPTA1, CLTC, EIF2AK2, CDKL5, SMARCC2, CACNA1A, GNAS, COL5A1, PRKCG, MYH3, FGFR1

Column: 12920_2026_2450_MOESM1_ESM.docx-3-Gene
Genes (9): NF1, DCX, TRIO, TSC2, CTNNB1, ZNF292, STXBP1, RYR1, ACADM

Column: 12920_2026_2450_MOESM1_ESM.docx-8-Gene
Genes (11): QRICH1, ALG8, F5, PROM1, TTN, COL4A3, LMNA, PYGM, NPPA, THBD, SLC7A9

Column: 12920_2026_2450_MOESM1_ESM.docx-12-Gene; 12920_2026_2450_MOESM2_ESM.xlsx-S6C_ClinGen_Validity-Table_S6C_Current_ClinGen_gene_disease_validity_context
Genes (48): SPTA1, NPPA, QRICH1, NF1, CUL7, PIK3R1, CLTC, F5, ACADM, THBD, PRKCG, STXBP1, ZNF292, WNT5A, GNAS, CPLANE1, TTN, RYR1, COL4A3, SPTBN1, KCNT1, CTNNB1, COL5A1, SMARCC2, TSC2, ANKRD11, DMD, MYH3, CHRND, ASXL1, LMNA, EIF2AK2, CBL, FDX2, G6PD, FGFR1, NPRL3, ABCC6, PROM1, CACNA1A, NIPBL, DCX, PYGM, SLC7A9, TRIO, COL2A1, CDKL5, ALG8

Column: 12920_2026_2450_MOESM2_ESM.xlsx-S6B_Molecular_Findings-Unnamed_3
Genes (35): THBD, ALG8, CHRND, TTN, WNT5A, ZNF292, NIPBL, QRICH1, G6PD, CTNNB1, CBL, ABCC6, RYR1, SPTBN1, TSC2, NF1, KCNT1, TRIO, PROM1, CPLANE1, ASXL1, PYGM, STXBP1, LMNA, FDX2, DCX, ACADM, F5, NPRL3, SLC7A9, NPPA, COL4A3, ANKRD11, COL2A1, CUL7
